Paper: PMC8983647
Source: Rummagene, which extracts columns of genes from supplementary tables. Genes are given as human symbols even where the study used another organism, and not in the table's order.

Column: 41398_2022_1896_MOESM2_ESM.xlsx-Table_S3-Unnamed_4; 41398_2022_1896_MOESM2_ESM.xlsx-Table_S6-Unnamed_3
Caption: There was no significant difference between groups in postmortem interval and measured pH (Fig. **S1**)  supplementary tables
Genes (287): S100A9, CD99L2, COA4, TIMM22, RNF157, UQCR10, PTN, TF, DCUN1D3, AP1G1, TXNRD2, SLC60A1, USP9Y, RHOA, LMBR1, TBC1D25, PTP4A2, CAPN2, TSPAN14, CHCHD1, TUFT1, LHPP, PODXL2, PIP4P1, COX6B1, CSNK2B, MT-CO1, MUC16, BCKDHB, RIT1, AKR7A3, SPTA1, RHOB, CSTPP1, PPP6C, WDR54, CD200, SCG5, DDX3Y, U2AF1, ITGB3, HNRNPA0, SPINT2, LSM4, UBE2D3, PTGES3, PPBP, THBS1, SLC1A1, DEFA1, S100A11, CDC42, NIBAN1, C1QA, TUBA1A, ATG4B, SYPL1, ADPGK, NDUFAF8, UBA52, CD46, RETREG2, LYNX1, ELP6, VAMP5, RUFY2, TANGO2, SERINC5, DPYSL3, PSAP, IQSEC1, RAB21, SDCBP, TSR2, GFRA2, MED12, ABRACL, CAMP, TIPE3, NPC2, SYNPR, HPCA, RAB3B, FAS, VCAN, GON7, SLC25A18, UQCRH, CRTC1, RPS27L, RBX1, RHOT1, FKBP8, S100A10, BSCL2, CRLF1, CRYAB, ATP6V1G1, SSBP4, CEP152, GNAO1, IDH2, NTRK2, TMEM181, UBL5, ITM2B, CLSTN1, CD9, RNF185, PLP1, CSF1R, OPA3, KDSR, PLPPR2, RNH1, TLE5, SDHAF4, RBM3, CHTOP, ZDHHC18, CARD19, SYN2, NRSN2, ITGA2B, UBE2D1, CIAO1, PPP1R14C, TMT1A, APOH, MTARC2, HOPX, RTN1, SLC4A1, SF3B5, PHAF1, SLC38A1, FAHD1, ANO6, GSTM3, NDUFA8, SSBP2, COA5, C7, DSTN, PPP3R1, S100A1, SMPD1, MRGPRF, GNB2, SH3BGRL3, FBXL20, UBTD1, GSK3B, IDNK, NTNG2, CAMK2N1, AP3D1, CLDN10, OGDH, TIMM13, S100A4, CNTFR, CHCHD2, ACTR10, GNG5, ZEB2, LRRTM3, SLC44A2, NUBP2, BPNT1, CD59, BTBD1, FXYD7, DRAP1, SRP9, TRIAP1, GPM6A, PNKD, PLEK, APCS, CLDN11, TMED5, OTUD3, TNPO3, GNB3, GNB4, TMSB4X, PTP4A1, CASK, CD55, DYNLT3, PTP4A3, CD151, NDUFAB1, AP2A2, CPNE3, PLPP6, HBB, MT3, GSTT1, PGAM2, HBA1, METAP1, SLC44A1, PCDHB2, CHCHD4, GPD1L, LY6H, GLG1, COL4A1, NUBP1, RBP1, ISG15, MT-ND3, DHCR24, PPP1R3D, MIF, GOLPH3, NDUFS5, CLDN12, RPS5, ISCA2, TUBA4A, APOB, CACNG7, PPP1CB, MAP6D1, VKORC1L1, IDH3A, ACP6, CNR1, BORCS6, SEC13, PANX1, TIMM9, NRN1, FZD3, KCNK4, APOC3, PF4, CEP44, MGST1, SHISA4, SDC3, CAAP1, PLEKHD1, CYBB, GNG10, PPP2CB, GSG1L, COMTD1, OLFM2, OSTC, AP1B1, THY1, GSKIP, GFER, GPR37L1, GNB1, SMAD4, MBNL1, CSRP1, MANF, RPS12, CREB1, CD82, MPPED1, DIRAS2, BBLN, PRKACB, F3, MOB4, LMBRD2, RPS4Y1, GPM6B, BANF1, FBXL8, COQ4, DYNC2I2, SH3GLB2, TSC22D1, RBKS, RNF175, CTSB, POTEJ, TUBB4A, HBD

Column: 41398_2022_1896_MOESM2_ESM.xlsx-Table_S6-Unnamed_6
Caption: There was no significant difference between groups in postmortem interval and measured pH (Fig. **S1**)  supplementary tables
Genes (274): VKORC1L1, EPB41L1, TIMM22, PPP3R1, LY6H, MRGPRF, GSTM3, CDC42, PLEKHB1, FXYD7, TUBA4A, SSBP2, COX6B1, ZDHHC18, SLC25A18, SF3B5, APOH, OGDH, TLE5, NQO2, SLC1A1, HSD11B1, DPYSL3, BPNT1, TIPE3, SDHAF4, RBX1, OLFM2, SLC44A1, MGST1, SYPL1, CNR1, MPPED1, ANO6, RNF157, NDUFAB1, ISCA2, PNMT, NRSN2, GPR37L1, RBM3, UBE2D3, TUFT1, ATP6V1G1, MUC16, SPARCL1, COQ4, PVALB, TSPAN14, CD9, SMPD1, CD151, MT3, RPS12, RNF175, GEMIN8, BSCL2, NTRK2, MOB4, AKR7A3, C7, TSPAN15, TANGO2, UBTD1, GNB3, SH3GLB2, CIAO1, BBLN, HOPX, CLDN11, CRLF1, CYBB, UBE2D1, CAMP, GFRA2, COA5, RIT1, LAMP2, CEP44, NDUFAF8, RTN1, TMEM181, GSK3B, SLC60A1, BORCS6, DSTN, DIRAS2, SPINT2, TMT1A, SDCBP, IDH3A, CD99L2, NDUFS5, RHOA, FGA, PLPP6, C1QA, MANF, SMAD4, RNH1, CLDND1, TNPO3, RETREG2, TRIAP1, AP3D1, GNB2, SYN2, FAS, NDUFA8, BANF1, CD82, COL4A1, FKBP8, COA4, PTP4A2, PTP4A3, TSR2, VCAN, RHOB, CD55, SHISA4, CAMK2N1, OSTC, OCIAD2, STK39, SEC13, UQCRH, GPM6A, GSG1L, PANX1, RHOT1, AP2A2, DCUN1D3, CNTFR, FAHD1, TXNRD2, PLPPR2, CASK, MAP6D1, AP1B1, PPP6C, B2M, BCKDHB, ATG4B, SLC14A1, CHCHD1, VAMP5, KDSR, RPS6KA1, GSTM4, RUFY2, PTN, U2AF1, NUBP2, OPA3, ABRACL, RNF185, PNKD, OTUD3, MIF, ITM2B, TIMM9, MT-CO1, PSAP, GFER, CACNG7, METAP1, PLP1, SLC44A2, HPCA, PIP4P1, NTNG2, LYNX1, S100A11, HBB, MTARC2, TIMM13, CD59, PTGES3, ADPGK, PPP1CB, SYN1, GNAO1, LMBRD2, HBA1, CAPNS1, SSBP4, CLSTN1, ACTR10, GPD1L, MT-ND3, CAPN2, CD44, APOC3, CLDN10, SLC4A1, SERINC5, TUBA3C, RBKS, TSC22D1, LMBR1, TMED5, SCG5, GPM6B, BTBD1, POTEJ, CEP152, GNG10, IDH2, RAB21, LRRTM3, PRKACB, RPS5, PHAF1, WDR54, S100A10, GNG5, TF, UBL5, ELP6, NUBP1, SPARC, NRN1, GNB1, DRAP1, APOB, LSM4, FBXL20, COMTD1, NPC2, DYNLT3, CTSB, ASIC2, S100A1, CHCHD4, CD46, POLG2, SOD1, SYNPR, LDHAL6A, PLA2G4C, NIBAN1, UBA52, CSTPP1, SH3BGRL3, PLEK, PPP1R3D, F3, MBNL1, SRP9, CHCHD2, PPP2CB, CSRP1, PGAM2, THY1, CRYAB, GSTT2, PF4, ISG15, CPNE3, GSKIP, IQSEC1, TMSB4X, GON7, CLDN12, CARD19, IDNK, GLG1, CAAP1, EPB42, PTP4A1, RBP1, CD200, CSNK2B

Column: 41398_2022_1896_MOESM2_ESM.xlsx-Table_S6-Unnamed_9
Caption: There was no significant difference between groups in postmortem interval and measured pH (Fig. **S1**)  supplementary tables
Genes (221): RPS4Y1, TMED5, GNB1, HBA1, SMAD4, PLP1, DYNLT3, PPP2CB, RNH1, CSTPP1, CD55, PNKD, CASK, MT-ND3, TRIAP1, TMT1A, MT3, ANO6, VCAN, OLFM2, CIAO1, RBKS, ALDH1B1, GSKIP, UBE2D1, UBTD1, OTUD3, CDC42, LRRTM3, SCG5, PIP4P1, SLC44A1, CYBB, PPP6C, SERINC5, COQ4, TIMM9, CLYBL, U2AF1, SRP9, PPP1R3D, CNTFR, FXYD1, AP2A2, SDCBP, TMEM181, SLC38A1, FKBP8, GNB3, CHTOP, TUBA4A, ACP6, ITGA2B, GNG10, GLG1, TLE5, NDUFA8, ZEB2, THBS1, S100A10, MED12, RPS12, GPR37L1, COMTD1, COL4A1, UBL5, FZD3, HBB, CSNK2B, CEP152, PGAM2, GNB2, WDR54, CNR1, CTSB, GON7, SMPD1, PANX1, CD59, RNF185, GPNMB, SPINT2, NTNG2, UBA52, GPM6A, MTARC2, GSK3B, RPS5, TANGO2, DPYSL3, CHCHD4, TUBB4A, APOB, SLC1A1, ADPGK, ATG4B, UBE2D3, ELP6, NRSN2, ITM2B, CAAP1, PPBP, EVI2A, TMSB4X, GNAO1, F3, MBNL1, PTN, DDX3Y, ACTR10, IDNK, CEP44, RUFY2, BBLN, BANF1, ASIC2, STYK1, TXNRD3, CACNG7, SDC3, GFER, PLEKHB1, BCKDHB, PTP4A2, APOC3, DIRAS2, SLC14A1, LY6H, RNF175, HOPX, NPC2, DRAP1, THY1, CD46, AP3D1, CD151, AQP4, MPPED1, CLDN11, LYNX1, TNPO3, RHOT1, GNG5, TSR2, PSAP, CLDN10, CD99L2, RBX1, RTN1, CREB1, LMBRD2, GFRA2, DSTN, PHAF1, CRLF1, CAMK2N1, MT-CO1, OSTC, AKR7A3, USP9Y, TF, LDHAL6A, PRKACB, TSC22D1, VAMP5, SYN2, NDUFAF8, MRGPRF, PLPP6, TMEM106B, COA4, SLC60A1, TIMM22, ATP6V1G1, UQCRH, LSM4, CHCHD1, SMDT1, CLDN12, TUBA1A, COA5, S100A1, RHOA, POTEJ, NRN1, C7, PPP3R1, CSRP1, SF3B5, RNF157, KDSR, SLC44A2, MGST1, SYNPR, ISG15, CD82, SEC13, CHCHD2, COX6B1, C1QA, CSF1R, RHOB, GPM6B, BORCS6, CRYAB, PF4, FXYD7, HPCA, CLSTN1, AP1B1, TIPE3, PLEK, MUC16, MLC1, CARD19, NDUFAB1, NTRK2, MANF, PTGES3, FBXL20, SSBP4

Column: 41398_2022_1896_MOESM2_ESM.xlsx-Table_S6-Unnamed_12
Caption: There was no significant difference between groups in postmortem interval and measured pH (Fig. **S1**)  supplementary tables
Genes (360): RPS27L, UBE2D1, PPP1R14C, NUBP1, CSTPP1, GNB2, TANGO2, OCIAD2, C7, TIMM9, CD55, NT5C3B, TMED5, CFAP36, KIF17, RNF185, LSM4, MOB4, LMBR1, ARFGAP1, SLC60A1, MCM2, UBAP1, ANKS1B, RAB21, MACF1, PTP4A3, LACTB2, MCTS1, ATG7, PPP6C, LYNX1, SLC38A1, TSPAN5, CAMP, CLDN12, FGF12, ITM2B, PF4, UBQLN4, PPBP, PPP3R1, DYNC2I2, AP1B1, RBP1, MGST1, PLPPR2, CNBP, IDNK, RIT1, RUFY2, LAMTOR5, SPARC, CD59, S100A11, RNF220, NARS2, COMTD1, RETREG2, U2AF1, GNG10, SLC25A16, LY6H, GSK3B, SDCBP, AHCYL2, PARVB, GPM6B, GPS1, CLSTN1, USP9Y, SYPL1, HOPX, NUBP2, RPS5, CASK, CHCHD1, TIPE3, CLDN11, CPNE3, RBM3, CEP152, SSBP4, CDC42, CNIH4, FAS, GOLPH3, DEF8, PPP1R3D, HINT1, RBX1, FBXL16, TMEM167A, HMGCLL1, HPCA, PSMA6, SLC25A18, DPYSL3, NPC2, GPD1L, BBLN, PSAP, APOH, KDSR, MTARC2, OPA3, IDH3A, FHL1, GPM6A, CD200, OLFM2, GFRA2, TRIAP1, CAAP1, TBC1D25, DEFA1, TF, OTUD3, RTN1, HBA1, TMEM181, IDH2, CSRP1, AKAP13, CHCHD2, DHCR24, GSG1L, B2M, LMBRD2, PHAF1, ZNF318, MUC16, PNMT, TAGLN3, DSTN, UBTD1, CTSB, EMILIN2, APCS, C1QA, UBA52, GSTM3, SMPD1, NIPSNAP3B, MED12, AKR7A3, PRKACB, THY1, PCDHB2, TIMM22, EPB41L1, TAF1C, FEM1A, SH3BGRL3, PTP4A1, METAP1, TLE5, FXYD7, GNB3, SLC44A1, RPS12, MBNL1, PNKD, SPINT2, PLEKHD1, TIMM13, LETMD1, SLC4A1, CRTC1, RPS20, NIBAN1, COL4A1, RNF157, CNTFR, ABRACL, SSBP2, HNRNPA0, PIGM, CAMK2N1, CD99L2, POTEJ, SLC1A1, DDX3Y, GNAO1, PGAM2, RPL10, SF3B5, UBE2D3, CRLF1, RPE, ETHE1, NDUFS5, SH3GLB2, RBKS, TUBB4A, CNR1, H2AX, AFTPH, F3, JAM2, GPR37L1, LRRTM3, PRMT1, TMSB4X, BTBD1, NDUFAF8, MT3, NDUFAB1, S100A1, GBP4, SRP9, ANO6, MRGPRF, AP3D1, RNF175, PLPP6, BPNT1, FBXL8, RHOA, RAC1, TSC22D1, SYNPR, PPP2CB, NETO1, RHOT1, INPP1, AP2A2, CERS4, TUFT1, BANF1, CSNK2B, CAPN2, PTN, GLDN, CSF1R, GNB1, CXADR, ATG4B, ZEB2, NDUFA8, GFER, TUBA4A, MAP6D1, VOPP1, GSKIP, ZFAND2B, SDHAF4, PPP1CB, MLLT11, UQCRH, SLC44A2, DCUN1D3, APOB, PDXP, ITGA2B, AAGAB, MIF, GNG5, DRAP1, MPPED1, PSMG2, MT-ND3, HSD11B1, VAMP5, GSTT1, RPS6KA1, LHPP, PLP1, VCAN, THBS1, OSTC, SEC13, FBXL20, COA6, ITGB3, NECTIN3, NRSN2, KCNH7, FKBP8, CACNG7, ICAM5, ELP6, TXNRD2, NTRK2, MIX23, CARD19, SLC1A3, BSCL2, PTP4A2, PIP4P1, TIMM17A, RPS4Y1, ACTR10, BCKDHB, POLG2, PTGES3, ISCA2, RHOB, PLEK, SERINC5, UBL5, ATP6V1G1, NMRAL1, PANX1, NRN1, TMT1A, FAHD1, COA5, HBB, MANF, BORCS6, RAB3B, CLDN10, MRPL23, COQ4, CMC2, WDR54, RNH1, GNB4, ZDHHC18, SHISA4, AP1G1, KCNK4, GLG1, APOC3, DIRAS2, DYNLT3, CD151, CYBB, DBNDD1, GON7, ACTR3B, TNPO3, TSR2, IQSEC1, SLC25A22, UQCR10, CD46, NFYC, CEP44, SYN2, PODXL2, TSPAN14, COX6B1, CD9, CHCHD4, SCG5, VKORC1L1, RPL18A, CRYAB, SMAD4, OGDH, ADPGK, CIAO1, SLC46A1, CD38, FBXL2, COA4, MT-CO1, NTNG2

Column: 41398_2022_Article_1896.nxml--Medications
Caption: (i.e., psychiatric disorders, psychotropic use, and alcohol intake) were identified among suicide completers (Table **2**)  Proteins related to clinical characteristics among suicide completers34GFAPCACNA1ESLC1A3COL6A1ANK3RASA4COL6A3RPS4Y1aSLC7A11CD44MICALL2FAM92A1S100A10aTSPAN15MRGPRFaMAN2A1IGHG1SERPINA1IGHA1IGKV3-11IGHMHPXIGLC2IGLL5IGKV3-20AHSGIGKV2D-28IGKV1D-33IGKV2-30IGLV3-21SYT6CD5L
Genes (13): MORF4L2, NIPSNAP3B, EPB41L1, STBD1, SLC14A1, NELFE, TSPAN8, CDKN2AIP, EMILIN2, UBE2D3, NQO1, CHI3L1, ABRACL

Column: 41398_2022_Article_1896.nxml--Alcohol_intake
Genes (8): NIPSNAP3B, LRP2, FGG, CHRNA4, DCHS1, ACBD3, ABCC10, GSTT2

Column: 41398_2022_Article_1896.nxml--Unnamed_4
Genes (5): NQO1, APOA2, GPNMB, NIPSNAP3B, BCAS1

Column: 41398_2022_Article_1896.nxml--Unnamed_5
Genes (11): BCAS1, TTR, CD82, GPNMB, NELFE, CEP170B, COL4A1, EPB41L1, CFAP36, STBD1, MORF4L2

Column: 41398_2022_Article_1896.nxml--Unnamed_6
Genes (21): CD5L, CD44, SYT6, TSPAN15, AHSG, IGLL5, COL6A3, ANK3, SLC1A3, GFAP, SERPINA1, CIBAR1, CACNA1E, MICALL2, MAN2A1, S100A10, SLC7A11, COL6A1, RASA4, HPX, RPS4Y1
